Paper: PMC12629877
Gene lists read by software from the paper's tables and supplementary files (Rummagene). Names were converted to human gene symbols, whatever the organism studied; row order is not kept.

Column: mmc1.docx-3-Characteristics
Genes (131): MAP2K4 TBX3 PTCH1 BTG2 BRCA1 RAF1 TSC2 TEK PAX5 CUL4A CDK8 SPEN PIK3CB PDGFRB KMT2C POLE BCL2L1 VEGFA ATR RNF43 SDHA ERCC4 EPHA3 CASP8 EPHB1 EP300 CDKN2A NOTCH3 DAXX CUL3 RBM10 TYRO3 FLT3 IDH1 KEL AKT3 STK11 KMT2A MED12 FGFR3 BRIP1 DDR2 PALLD IRF4 FGFR4 ERBB2 ATM CDK12 MTOR PBRM1 RAD51C FGF6 DOT1L KRAS TSC1 AR KDM6A AXIN1 MITF CREBBP LTK BABAM1 MAP3K1 NOTCH1 BRD4 RB1 GNAS EMSY PAK5 DDR1 CEBPA IRF2 CD22 APC POLD1 PIK3R1 CCNE1 BRCA2 NFE2L2 NRG1 SMARCA4 NKX2-1 PMS2 KIT ARID2 CCND2 CTNNA1 TP53 DNMT3A FGF19 MAP2K2 TET2 AMER1 ERBB3 MSH6 KEAP1 ERBB4 CARD11 MERTK CDKN2B PDCD1 PARP2 FGFR1 FANCG HRAS RET FBXW7 IRS2 BAP1 RICTOR CD274 MTAP PRDM1 MYC ROS1 MUTYH EGFR NTRK1 PRKCI NFKBIA NOTCH2 SETD2 GATA6 ALK MAP3K13 SETBP1 PALB2 CSF3R BCORL1 FGF23 JAK2
